Gene lists read by software from the paper's tables and supplementary files (Rummagene). Names were converted to human gene symbols, whatever the organism studied; row order is not kept.

Genes (40): AGER AIM2 ATG5 BAX BCL2 CALR CASP8 CASR CGAS CLEC4E CLEC7A EIF2AK3 ENTPD1 FPR1 FPR2 HMGB1 HMGN1 HSP90AA1 HSPA4 IFIH1 IL1A IL33 NLRP3 NT5E P2RX7 P2RY12 P2RY2 P2RY6 PANX1 PDIA3 PIK3CA PPIA RIGI ROCK1 TLR2 TLR3 TLR4 TLR7 TLR9 TREM1
Column: Supplementary_Data2.xlsx-S2-Supplementary_Table_S2_40_DAMP-related_genes

Genes (959): A2M A2ML1 ABCA8 ABCA9 ABCB1 ABCC3 ABCC9 ABI3BP ABLIM3 ACSL5 ADAM8 ADAMTS1 ADAMTSL3 ADCYAP1 ADGRA2 ADGRB3 ADGRD1 ADGRF1 ADGRL4 ADH1A ADIPOQ ADM ADORA2B AGR2 AGR3 AGRN AHNAK2 AKAP7 ALDH1A1 ALKAL2 ALS2CL AMIGO2 ANGPTL1 ANGPTL7 ANK2 ANKRD22 ANLN ANO1 ANXA10 ANXA2 ANXA3 AOAH AOC3 AOX1 AP1S2 AP1S3 APBB1IP APOBEC1 APOL1 APOLD1 AQP1 AQP5 AQP8 ARHGAP15 ARHGAP24 ARHGAP9 ARHGEF16 ARL14 ART4 ASB2 ASPA ASPH ASPHD2 ASPM ATP1A2 B3GNT3 BACE1 BAIAP2L1 BCAR3 BCAS1 BCHE BCL2 BCL2L15 BEX1 BEX4 BIK BIN2 BLK BMAL2 BMP4 BOC BTBD16 BTG2 BTLA BUB1 C16orf89 C19orf33 C1orf116 C1orf162 C3 C3orf52 C5orf46 C6 C7 CA4 CA9 CALB2 CALCRL CALHM6 CAMK2N1 CAND2 CAPG CAPN6 CASQ2 CATSPER1 CAVIN2 CBFA2T3 CBLC CBX7 CCDC3 CCDC69 CCDC80 CCDC9B CCL19 CCL2 CCL20 CCL21 CCL5 CCN2 CCNB1 CCNB2 CCND1 CCND2 CCR2 CCR5 CCR7 CD163 CD19 CD1C CD2 CD200 CD247 CD27 CD28 CD34 CD36 CD37 CD38 CD3D CD3G CD4 CD48 CD5 CD52 CD53 CD55 CD69 CD79A CD8A CD93 CD96 CDA CDC6 CDCA5 CDCA8 CDCP1 CDH3 CDH5 CDO1 CEACAM1 CEACAM5 CEACAM6 CELSR1 CENPF CEP55 CFD CFP CGN CGNL1 CH25H CHL1 CHMP4C CHRDL1 CHRDL2 CHST6 CIDEA CILP CKLF CKS2 CLDN1 CLDN18 CLDN23 CLDN4 CLDN5 CLDN7 CLEC10A CLEC14A CLEC3B CLEC4E CLIC2 CLIC3 CLPS CLU CMKLR1 CNN1 CNR1 CNRIP1 COL10A1 COL11A1 COL14A1 COL17A1 COL21A1 COL7A1 COLEC11 CORO1A CORO2A COX6B2 COXFA4L3 CP CPA1 CPA2 CPB1 CPE CPXM2 CR2 CRABP2 CREG2 CRIP1 CRISPLD2 CRYAB CRYBG2 CSF1R CST6 CSTB CTNND2 CTRC CTSE CTSG CUZD1 CX3CR1 CXCL12 CXCL13 CXCL9 CXCR6 CYFIP2 CYP1B1 CYP2S1 CYTIP CYYR1 DAAM2 DACH1 DCLK1 DCN DDIT4 DES DHRS9 DIRAS3 DKK1 DLC1 DLGAP5 DMKN DNASE1L3 DOCK10 DOCK11 DOCK2 DOCK8 DOK4 DPT DQX1 DSG3 DUOXA1 DUSP26 EBF1 EBF2 EBF3 EBP ECM1 ECRG4 ECT2 EDNRB EFEMP1 EFNA1 EFNA4 EFNB1 EGLN3 ELAPOR1 ELAPOR2 ELF3 ELMO1 ELMO3 ELN EMCN EML1 EOMES EPB41L3 EPHA2 EPHX2 EPS8L1 EPS8L2 ERBB2 EREG ERG ERO1A ERO1B ERP27 EVI2B EZR F13A1 F2RL1 FA2H FABP4 FABP6 FAM107A FAM110A FAM78A FAT4 FBLN1 FBLN5 FCER1A FCMR FERMT1 FGF7 FGFBP1 FGL2 FHL1 FHL2 FHL5 FILIP1 FKBP5 FLI1 FLNB FLRT2 FLT3 FMO2 FOLR2 FOSB FOXM1 FOXQ1 FPR1 FREM1 FRMD5 FRZB FUT2 FUT3 FXYD3 FXYD5 FYB1 FZD4 GAB3 GALE GALNT3 GALNT5 GALNT6 GAMT GAPT GCNT3 GDPD3 GFRA1 GFUS GHR GHRL GIMAP1 GIMAP4 GIMAP6 GIMAP7 GIMAP8 GJB2 GJB3 GJB5 GJB6 GKAP1 GLIPR2 GMFG GNG11 GNMT GPC3 GPM6B GPR155 GPR171 GPR183 GPR34 GPR35 GPR65 GPR87 GPRASP1 GPRC5A GPX3 GRB7 GRHL2 GSDMB GSTA4 GSTP1 GUCY1A1 GYPC GZMA GZMH GZMK H1-0 H1-2 H2AC25 H2BC12 H2BC21 H2BC5 H3C10 HAS1 HBB HCLS1 HDC HEYL HGF HHEX HK2 HKDC1 HLA-DPA1 HLA-DPB1 HLA-DQA1 HLA-DQA2 HLA-DRA HLF HMGA1 HMGA2 HOXA13 HOXB5 HOXB6 HOXB7 HOXC9 HS3ST1 HSD11B2 HSPA1A HSPB6 HSPB7 HSPB8 HTATIP2 IBSP ICAM3 ID1 ID4 IFI27 IGF1 IGF2BP2 IGF2BP3 IGFBP3 IGFL2 IGSF9 IKZF1 IL10RA IL1A IL1R1 IL1RN IL20RB IL33 IL6 IL6R IL6ST IL7R INAVA INPP4B INPP5D IRF6 IRX5 ISG15 ITGA2 ITGA3 ITGA6 ITGA7 ITGA8 ITGAL ITGB4 ITGB6 ITIH5 ITK ITM2A ITPKA ITPR1 ITPR3 JAM2 JAML JCHAIN JPT1 JUP KCNA5 KCNE4 KCNJ8 KCNK1 KCNN4 KCTD12 KLF5 KLF9 KLHL6 KLK10 KLK11 KLK6 KLK7 KLK8 KLRB1 KLRG1 KRT13 KRT14 KRT15 KRT17 KRT18 KRT19 KRT5 KRT6A KRT6B KRT7 KRT8 KRTCAP3 LAD1 LAMA2 LAMA3 LAMB3 LAMC2 LCN2 LCP1 LCP2 LDHA LDHB LEMD1 LEP LEPR LGALS2 LGALS3 LGI2 LHFPL6 LIFR LILRB2 LILRB5 LIPH LMO3 LMO7 LMOD1 LONRF2 LOXL2 LPAR1 LPCAT4 LPL LRRC8A LRRK2 LRRN2 LSR LY6D LY6E LY86 LYPD2 LYPD3 LYVE1 MACC1 MADCAM1 MAFB MAL MAL2 MALL MAN1A1 MAN1C1 MAP1B MAPK10 MBOAT2 MDK MEF2C MELTF MEOX2 MERTK MET MFAP4 MGLL MGP MIA MICALL2 MIF MLPH MMP11 MMP13 MMP14 MMP19 MMP28 MMP7 MMRN1 MMRN2 MNDA MOXD1 MPDZ MPEG1 MPP1 MPZL2 MS4A1 MS4A4A MS4A6A MSLN MST1R MT1A MUC1 MUC16 MUC20 MUC4 MUCL3 MYCT1 MYEOV MYH11 MYOF MYRIP NAP1L2 NCALD NCAPG NCKAP1L NECTIN4 NEK2 NET1 NEXN NFATC1 NFATC2 NFE2L3 NGEF NGFR NHSL3 NIBAN1 NKG7 NMB NMU NPR1 NQO1 NR1I2 NR4A3 NRCAM NRN1 NT5E NTF4 NTRK2 NUF2 OAS1 OASL OCIAD2 OGN OIP5 OLFML3 OMD OSBPL3 OSR1 OVOL1 P2RX1 P2RY14 P2RY2 P2RY8 PADI1 PAIP2B PAK3 PALMD PARD6B PBK PCDH1 PCLAF PCP4 PCSK1 PDCD1 PDCD4 PDE1A PDE2A PDE3B PDGFD PDGFRA PDK4 PDZK1IP1 PECAM1 PENK PERP PFKP PGM5 PHACTR3 PHLDA2 PI16 PID1 PITX1 PKP3 PLA2G10 PLA2G1B PLA2G2A PLAAT2 PLAAT3 PLAC8 PLAT PLAU PLAUR PLCXD3 PLEK PLEK2 PLEKHN1 PLN PLP1 PLPP1 PLPP2 PLPP3 PLPP4 PLS1 PLSCR4 PLVAP PMEPA1 PNLIP PNLIPRP1 PODN POF1B POMC POU2AF1 PPARG PPP1R13L PPP1R16B PPP1R1A PPY PRELID2 PREX1 PRG4 PRKAR2B PRKCB PROM2 PRR15 PRSS22 PRSS8 PRUNE2 PSCA PSORS1C1 PTGDS PTGES PTK6 PTN PTPRC PTPRH PTPRR PTX3 PYGB PYHIN1 QSOX1 RAB25 RAB3C RAMP3 RAPGEFL1 RASAL1 RASAL3 RASD1 RASGRP2 RASSF2 RASSF7 RBP5 RBP7 RCAN2 RCSD1 REG3G RELN RERG RERGL REV3L RGL1 RGN RGS18 RGS5 RHBDL2 RHOD RHOH RHOJ RHOV RHPN2 RIPOR2 RNASE6 RNF150 RSPO3 RTN1 S100A10 S100A11 S100A14 S100A16 S100A2 S100A4 S100A6 S100B S100P S1PR1 SACK1A SACK1H SAMHD1 SASH1 SCARA5 SCEL SCG2 SCML4 SCN4B SCN7A SCNN1A SCRG1 SDC1 SDC4 SDCBP2 SDR16C5 SELE SELENOP SELL SELP SEMA3G SEMA4B SEMA7A SERINC2 SERPINA6 SERPINB3 SERPINB5 SERPINF1 SERPINI2 SESN1 SETBP1 SFN SFRP1 SFRP4 SFTA2 SH2D1A SH2D3A SH2D4A SH3RF2 SHE SHISA3 SIT1 SLA SLAMF1 SLC13A5 SLC16A3 SLC16A5 SLC26A9 SLC2A1 SLC35F2 SLC39A4 SLC45A3 SLC4A11 SLC67A1 SLC6A14 SLC7A11 SLC9A9 SLCO2A1 SLCO2B1 SLCO4A1 SLIT2 SLIT3 SLPI SMAP2 SMOC2 SNCA SOBP SOCS2 SORBS1 SORCS1 SOX17 SPARCL1 SPDEF SPINT1 SPOCD1 SPOCK2 SPON1 SPRR1A SPRR1B SPRR3 SPRY1 SQLE SRD5A3 SRGN SRPX SSH3 ST14 ST6GALNAC1 STAB1 STAP2 STARD8 STAT4 STEAP4 STYK1 SULT1C2 SULT2B1 SV2B SVEP1 SYCN SYNM SYNPO2 SYT8 TACSTD2 TAGAP TAMALIN TBC1D10C TBC1D2 TBX21 TCEAL2 TCL1A TEK TENT5C TFAP2A TFF1 TGFA TGFB3 TGFBR3 THBS1 THBS4 THRSP TIE1 TIGIT TJP3 TLR7 TM4SF1 TMBIM1 TMC5 TMC7 TMED6 TMEM100 TMEM119 TMEM132C TMEM139 TMEM171 TMEM184A TMEM45B TMEM54 TMEM88 TMEM92 TMOD1 TMPRSS4 TMSB10 TMT1A TMTC1 TNFRSF17 TNFRSF21 TNNC2 TNNI2 TNNT1 TNS4 TOP2A TP53INP1 TPX2 TRAF3IP3 TRAF4 TRAT1 TRIM15 TRIM29 TRIM31 TRPM4 TSPAN1 TSPAN11 TSPAN15 TSPAN7 TSPO TUFT1 TXN UBE2C UBE2T UCHL1 UTRN VASP VAV3 VEGFD VGLL1 VILL VIP VSIG1 VSIG2 VWF WASF3 WDFY4 WFDC2 WNT10A WNT7A XDH ZAP70 ZBED2 ZBTB16 ZC3H12A ZCCHC24 ZEB2 ZNF185 ZNF385D ZNF831
Column: Supplementary_Data2.xlsx-S3-Supplementary_Table_SIII_Common_differentially_expressed_genes_found_in_TCGA-PAAD_and_Meta-cohort

Paper: PMC11962577
